Gene lists read by software from the paper's tables and supplementary files (Rummagene). Names were converted to human gene symbols, whatever the organism studied; row order is not kept.

Genes (11): BTLA CD27 CD276 CD28 CD86 CTLA4 HAVCR2 LAG3 PDCD1 PDCD1LG2 SIGLEC7
Column: 12935_2020_1116_MOESM1_ESM.xlsx-Table_S4-Table_S4_Expression_of_Immune_checkpoint_molecules_before_and_after_purity_adjustment; 12935_2020_1116_MOESM1_ESM.xlsx-Table_S4-Unnamed_7
Caption: An overview of the analytical strategy here is shown in Fig. **1**  Additional file 1: Table S1. The purity values in TCGA-GBM cohort. Table S2. Cox proportional hazards model in TCGA-GBM cohort. Table S3. Differentially expressed genes between tumor and normal samples. Table S4. Expression of Immune checkpoint molecules before and after purity adjustment. Table S5. Differentially mutated gene frequency in oncogenic signaling pathways

Paper: PMC6995093
